Paper: PMC8972945
Source: Rummagene, which extracts columns of genes from supplementary tables. Genes are given as human symbols even where the study used another organism, and not in the table's order.

Column: NIHMS1789673-supplement-3.xlsx-196_intersecting_TFs-Gene
Caption: using the degree of depletion, placed candidate TFs within the PGRN hierarchy (Figure S4A; **Table S2**)
Genes (189): AATF, ABT1, AK6, ALYREF, ANKRD49, ARID4A, ASCC2, ASCC3, ASH2L, ASXL1, ATF4, ATM, BARD1, BAZ1B, BCLAF1, BRCA1, BRPF1, BTF3, CHD4, CNOT2, CNOT3, COPS2, COPS5, CTCF, CXXC1, DDB1, DDX20, DDX5, DDX54, DHX38, DMAP1, DOT1L, EED, EHMT1, EIF5B, ELOC, ERCC2, ERCC3, ESPL1, ETV5, GTF2A1, GTF2A2, GTF2B, GTF2E1, GTF2F2, GTF2H1, GTF2H2, GTF2H3, GTF2H4, GTF3A, GTF3C1, GTF3C2, GTF3C3, HCFC1, HDAC1, HDAC3, HELZ, HINFP, HMGB2, HNRNPK, HTATSF1, ILF2, ILF3, KAT5, KAT7, KDM2A, KLF5, KMT2B, MATR3, MAX, MCM3, MCM4, MCM5, MCM6, MCM7, MCM8, MCM9, MDM4, MED14, MED15, MED20, MED21, MED23, MED26, MED27, MED31, MED4, MED8, MYBBP1A, NAA15, NANOG, NELFB, NELFCD, NFYB, NME2, NR0B1, NR2C2, NRF1, NRIP1, NSMCE3, PDCD11, PHF23, PHF5A, PNN, POLR1A, POLR1B, POLR1C, POLR1D, POLR2A, POLR2B, POLR2C, POLR2D, POLR2E, POLR2G, POLR2I, POLR2J, POLR3A, POLR3D, POLR3F, POLR3H, POLR3K, POU5F1, PREB, PRP4K, RAD51, RAD51B, RBM39, RCOR2, RFC1, RNF2, RNF4, RNPS1, RUVBL1, RUVBL2, SAP18, SAP30BP, SF1, SFPQ, SFSWAP, SMAD7, SMARCA5, SMARCB1, SMARCC1, SNAPC1, SNAPC3, SNAPC4, SNAPC5, SNIP1, SNRPB, SNRPD1, SP1, SP3, SREBF2, SRSF1, SRSF3, SSRP1, STAT3, SUB1, SUV39H2, TADA2A, TAF10, TAF12, TAF13, TAF1B, TAF6, TBP, TCERG1, TEAD1, TFDP1, TIMELESS, TOE1, TRIM28, TSG101, TTF2, UBE2K, WBP11, XAB2, XRCC3, XRCC6, YBX1, YEATS2, YEATS4, ZBTB10, ZBTB11, ZBTB17, ZEB1, ZIC3, ZNHIT3, ZZZ3

Column: NIHMS1789673-supplement-3.xlsx-262_TFs_-_Log2FC-TF
Caption: using the degree of depletion, placed candidate TFs within the PGRN hierarchy (Figure S4A; **Table S2**)
Genes (250): AATF, ABT1, AK6, ALYREF, ANKRD49, APEX1, ARID4A, ASCC2, ASCC3, ASH2L, ASXL1, ATF1, ATF4, ATM, BARD1, BAZ1B, BCLAF1, BRCA1, BRCA2, BRPF1, BTF3, CBX3, CDC5L, CEBPZ, CHD4, CNOT2, CNOT3, CNOT8, COPS2, COPS5, CTCF, CTR9, CXXC1, DCP1A, DDB1, DDX20, DDX5, DDX54, DHX38, DIDO1, DMAP1, DOT1L, DR1, E2F6, E4F1, EAF1, ECD, EED, EHMT1, EIF5B, ELL, ELOC, EP300, ERCC2, ERCC3, ESPL1, ETV5, FOXN2, GABPA, GTF2A1, GTF2A2, GTF2B, GTF2E1, GTF2E2, GTF2F1, GTF2F2, GTF2H1, GTF2H2, GTF2H3, GTF2H4, GTF2IRD1, GTF3A, GTF3C1, GTF3C2, GTF3C3, GTF3C4, H2BC9, HCFC1, HDAC1, HDAC3, HELZ, HINFP, HMGB2, HNRNPK, HTATSF1, ILF2, ILF3, JARID2, KAT5, KAT7, KDM2A, KDM2B, KHDRBS1, KLF2, KLF5, KMT2B, MATR3, MAX, MCM2, MCM3, MCM4, MCM5, MCM6, MCM7, MCM8, MCM9, MDM4, MED12, MED14, MED15, MED20, MED21, MED23, MED26, MED27, MED31, MED4, MED8, MIS18BP1, MMS19, MYBBP1A, NAA15, NANOG, NELFB, NELFCD, NELFE, NFYA, NFYB, NIFK, NME2, NONO, NR0B1, NR2C2, NRF1, NRIP1, NSMCE3, PARN, PARP1, PAXBP1, PDCD11, PHB2, PHF23, PHF5A, PIAS2, PNN, POLR1A, POLR1B, POLR1C, POLR1D, POLR2A, POLR2B, POLR2C, POLR2D, POLR2E, POLR2G, POLR2H, POLR2I, POLR2J, POLR3A, POLR3C, POLR3D, POLR3F, POLR3H, POLR3K, POU5F1, PREB, PRP4K, RAD51, RAD51B, RBBP4, RBM39, RCOR2, RFC1, RNF2, RNF4, RNPS1, RUVBL1, RUVBL2, SAP18, SAP30BP, SF1, SFPQ, SFSWAP, SIN3A, SMAD7, SMARCA4, SMARCA5, SMARCAD1, SMARCB1, SMARCC1, SMARCE1, SNAPC1, SNAPC2, SNAPC3, SNAPC4, SNAPC5, SNIP1, SNRNP27, SNRPB, SNRPD1, SP1, SP140, SP3, SREBF2, SRSF1, SRSF2, SRSF3, SSB, SSRP1, STAT3, SUB1, SUV39H2, TADA2A, TADA3, TAF10, TAF12, TAF13, TAF1B, TAF4, TAF5, TAF6, TAF7, TARDBP, TBP, TBPL1, TCERG1, TEAD1, TFDP1, TIMELESS, TOE1, TOPORS, TRIM28, TSG101, TTF2, UBE2K, WBP11, XAB2, XRCC3, XRCC6, YBX1, YEATS2, YEATS4, ZBTB10, ZBTB11, ZBTB17, ZEB1, ZIC3, ZNF292, ZNHIT3, ZZZ3

Column: NIHMS1789673-supplement-3.xlsx-218_TFs_-_Linear_Modeling-TF
Caption: using the degree of depletion, placed candidate TFs within the PGRN hierarchy (Figure S4A; **Table S2**)
Genes (211): AATF, ABT1, AK6, ALYREF, ANKRD49, ARID4A, ASCC2, ASCC3, ASH2L, ASXL1, ATF2, ATF4, ATM, BARD1, BAZ1B, BCLAF1, BRCA1, BRPF1, BTF3, CEBPG, CHD4, CNOT2, CNOT3, COPS2, COPS5, CTCF, CTDP1, CXXC1, DDB1, DDX20, DDX5, DDX54, DHX38, DMAP1, DOT1L, E2F6, E4F1, EED, EHMT1, EIF5B, ELOC, ERCC2, ERCC3, ESPL1, ETV5, GABPB1, GMEB2, GTF2A1, GTF2A2, GTF2B, GTF2E1, GTF2F2, GTF2H1, GTF2H2, GTF2H3, GTF2H4, GTF3A, GTF3C1, GTF3C2, GTF3C3, HCFC1, HDAC1, HDAC3, HELZ, HINFP, HMGB2, HMGXB3, HNRNPK, HTATSF1, ILF2, ILF3, KAT5, KAT7, KDM2A, KLF5, KMT2B, MATR3, MAX, MAZ, MCM3, MCM4, MCM5, MCM6, MCM7, MCM8, MCM9, MDM4, MED12, MED14, MED15, MED16, MED20, MED21, MED23, MED26, MED27, MED31, MED4, MED8, MYBBP1A, NAA15, NANOG, NELFA, NELFB, NELFCD, NFYB, NME2, NR0B1, NR2C2, NRF1, NRIP1, NSMCE3, PAPOLA, PDCD11, PHF23, PHF5A, PLRG1, PNN, POLR1A, POLR1B, POLR1C, POLR1D, POLR1H, POLR2A, POLR2B, POLR2C, POLR2D, POLR2E, POLR2F, POLR2G, POLR2I, POLR2J, POLR3A, POLR3D, POLR3F, POLR3H, POLR3K, POU5F1, PREB, PRP4K, RAD51, RAD51B, RBM39, RCOR2, RFC1, RNF2, RNF4, RNPS1, RUVBL1, RUVBL2, SAP18, SAP30BP, SCAF1, SF1, SFPQ, SFSWAP, SMAD7, SMARCA5, SMARCB1, SMARCC1, SNAPC1, SNAPC3, SNAPC4, SNAPC5, SNIP1, SNRPB, SNRPD1, SP1, SP3, SREBF2, SRSF1, SRSF3, SSRP1, STAT3, SUB1, SUV39H2, TADA2A, TAF10, TAF11, TAF12, TAF13, TAF1B, TAF6, TBP, TCERG1, TEAD1, TFCP2L1, TFDP1, TIMELESS, TOE1, TRIM28, TSG101, TTF2, UBE2K, WBP11, XAB2, XRCC3, XRCC6, YBX1, YEATS2, YEATS4, YTHDC1, ZBTB10, ZBTB11, ZBTB17, ZBTB24, ZBTB34, ZEB1, ZIC3, ZNHIT3, ZZZ3

Column: NIHMS1789673-supplement-3.xlsx-302_TFs_-_MaGECK-Gene
Caption: using the degree of depletion, placed candidate TFs within the PGRN hierarchy (Figure S4A; **Table S2**)
Genes (287): AATF, ABT1, ADNP, AK6, ALYREF, ANKRD49, APC, APEX1, ARID4A, ASCC2, ASCC3, ASH2L, ASXL1, ATF2, ATF4, ATF7IP, ATM, BARD1, BAZ1B, BCLAF1, BRCA1, BRCA2, BRIP1, BRPF1, BTF3, BTG2, CBX3, CEBPG, CEBPZ, CHD4, CNOT2, CNOT3, CNOT8, COPS2, COPS5, CTCF, CTDP1, CTNNB1, CTR9, CXXC1, DAZAP2, DCP1A, DDB1, DDX20, DDX5, DDX54, DHX38, DMAP1, DNMT1, DOT1L, DR1, E2F6, E4F1, EAF1, ECD, EED, EHMT1, EIF5B, ELL, ELOB, ELOC, EP300, ERCC2, ERCC3, ESPL1, ETV5, FOXD3, GABPA, GABPB1, GATAD2B, GMEB2, GTF2A1, GTF2A2, GTF2B, GTF2E1, GTF2E2, GTF2F1, GTF2F2, GTF2H1, GTF2H2, GTF2H3, GTF2H4, GTF2IRD1, GTF3A, GTF3C1, GTF3C2, GTF3C3, GTF3C4, HCFC1, HDAC1, HDAC3, HELZ, HINFP, HMGB2, HMGB3, HMGXB3, HMGXB4, HNRNPK, HSFY2, HTATSF1, ILF2, ILF3, JARID2, KAT5, KAT7, KDM2A, KDM2B, KHDRBS1, KLF2, KLF4, KLF5, KMT2B, MATR3, MAX, MCM2, MCM3, MCM4, MCM5, MCM6, MCM7, MCM8, MCM9, MDM4, MED12, MED14, MED15, MED16, MED17, MED20, MED21, MED23, MED26, MED27, MED31, MED4, MED8, MMS19, MYBBP1A, MYNN, NAA15, NANOG, NCOA5, NELFA, NELFB, NELFCD, NELFE, NFYA, NFYB, NIFK, NME2, NONO, NR0B1, NR1D2, NR2C2, NRF1, NRIP1, NSMCE3, ORC2, PAPOLA, PARN, PARP1, PBRM1, PBX2, PCGF6, PDCD11, PHB2, PHF23, PHF5A, PHF8, PIAS2, PLRG1, PNN, POLR1A, POLR1B, POLR1C, POLR1D, POLR1H, POLR2A, POLR2B, POLR2C, POLR2D, POLR2E, POLR2F, POLR2G, POLR2H, POLR2I, POLR2J, POLR2K, POLR3A, POLR3B, POLR3C, POLR3D, POLR3E, POLR3F, POLR3H, POLR3K, POU5F1, PQBP1, PREB, PRP4K, PWP1, RAD51, RAD51B, RBM39, RCOR2, RFC1, RNF2, RNF4, RNPS1, RUVBL1, RUVBL2, SAP18, SAP30BP, SCAF1, SF1, SFPQ, SFSWAP, SMAD7, SMARCA4, SMARCA5, SMARCB1, SMARCC1, SMARCE1, SNAI2, SNAPC1, SNAPC2, SNAPC3, SNAPC4, SNAPC5, SNIP1, SNRNP27, SNRPB, SNRPD1, SP1, SP140, SP3, SREBF2, SRRM1, SRSF1, SRSF3, SSRP1, STAT3, SUB1, SUGP2, SUV39H2, TADA2A, TADA3, TAF10, TAF12, TAF13, TAF1B, TAF4, TAF5, TAF6, TAF7, TARDBP, TBP, TBPL1, TCERG1, TCOF1, TEAD1, TFCP2L1, TFDP1, TGIF1, TIMELESS, TOE1, TRIM28, TSG101, TTF2, UBE2K, WBP11, XAB2, XRCC3, XRCC6, YBX1, YEATS2, YEATS4, YTHDC1, ZBTB10, ZBTB11, ZBTB17, ZBTB34, ZEB1, ZIC3, ZNF418, ZNHIT3, ZZZ3

Column: NIHMS1789673-supplement-2.xlsx-Table_S1-Gene
Caption: loss-of-function screen targeting all 1,682 annotated TFs in the mouse genome (“CRISPR TF library”; **Table S1**)
Genes (1538): AATF, ABL1, ABT1, ABTB1, ABTB3, ADNP, ADNP2, AEBP1, AEBP2, AFF1, AFF3, AFF4, AGAP3, AHCTF1, AHR, AIP, AIRE, AK6, ALX1, ALX3, ALX4, ALYREF, ANKEF1, ANKRA2, ANKRD1, ANKRD10, ANKRD2, ANKRD22, ANKRD33, ANKRD42, ANKRD45, ANKRD49, ANKRD54, ANKRD55, ANKRD6, ANKRD7, ANKS1A, ANKS3, ANKZF1, APBB2, APC, APEX1, AR, ARHGAP35, ARID1A, ARID1B, ARID3A, ARID3B, ARID4A, ARID4B, ARID5B, ARNT, ARNT2, ARX, ASB1, ASB10, ASB11, ASB12, ASB15, ASB3, ASB4, ASB6, ASB8, ASB9, ASCC1, ASCC2, ASCC3, ASCL1, ASCL2, ASCL3, ASH1L, ASH2L, ASXL1, ATF1, ATF2, ATF3, ATF4, ATF5, ATF6, ATF6B, ATF7IP, ATM, ATOH1, BACH1, BARD1, BARHL1, BARHL2, BARX1, BARX2, BATF, BATF3, BAZ1A, BAZ1B, BAZ2B, BBX, BCL11A, BCL11B, BCL3, BCL6, BCL6B, BCLAF1, BCOR, BDP1, BHLHA15, BHLHE40, BHLHE41, BIN1, BLZF1, BMAL1, BMAL2, BMI1, BNC1, BOLA1, BRCA1, BRCA2, BRD7, BRDT, BRF1, BRIP1, BRPF1, BRPF3, BRWD1, BTAF1, BTF3, BTG1, BTG2, CALCOCO1, CAPN15, CARF, CASZ1, CAVIN1, CBFA2T2, CBFA2T3, CBFB, CBX3, CBX4, CBX6, CBX7, CBX8, CDC5L, CDX1, CDX2, CDX4, CEBPA, CEBPB, CEBPE, CEBPG, CEBPZ, CELF3, CENPB, CENPK, CERS2, CERS3, CERS4, CERS5, CHAF1A, CHD1, CHD2, CHD4, CHD5, CHD7, CHD8, CHURC1, CIC, CIITA, CITED1, CITED2, CITED4, CLASRP, CLOCK, CNBP, CNOT2, CNOT3, CNOT6, CNOT6L, CNOT7, CNOT8, COIL, COPS2, COPS5, CRABP2, CRAMP1, CREB1, CREB3, CREB3L1, CREB3L3, CREB3L4, CREBBP, CREBL2, CREBZF, CREG1, CRTC1, CRX, CRY1, CSDC2, CSDE1, CSRP2, CSRP3, CTBP1, CTCF, CTCFL, CTDP1, CTDSPL, CTNNB1, CTNNBIP1, CTNNBL1, CTR9, CUX1, CUX2, CXXC1, DAB2, DACH1, DACH2, DAXX, DAZAP2, DBP, DCP1A, DDB1, DDB2, DDIT3, DDX20, DDX5, DDX54, DEAF1, DEDD, DEDD2, DEK, DENND4A, DHX38, DIDO1, DIP2C, DLX1, DLX2, DLX3, DLX4, DLX5, DMAP1, DMBX1, DMRT1, DMRT2, DMRT3, DMRTA1, DMRTB1, DMRTC2, DMTF1, DNAJC2, DNMT1, DNMT3A, DNMT3L, DOT1L, DPF1, DPF2, DPF3, DR1, DRAP1, DTX1, E2F1, E2F2, E2F3, E2F4, E2F5, E2F6, E2F8, E4F1, EAF1, EBF1, EBF2, EBF3, EBF4, ECD, EDF1, EED, EGR1, EGR2, EGR3, EGR4, EHF, EHMT1, EHMT2, EIF2AK2, EIF5B, ELAVL2, ELF1, ELF2, ELF3, ELF4, ELF5, ELK1, ELK3, ELK4, ELL, ELL2, ELL3, ELOA, ELOB, ELOC, EMX1, EMX2, EN1, EN2, EOMES, EP300, EP400, EPAS1, EPC1, ERCC2, ERCC3, ERCC6, ERCC8, ERF, ERG, ESPL1, ESR1, ESR2, ESRRA, ESRRB, ESRRG, ESX1, ETS1, ETS2, ETV1, ETV2, ETV4, ETV5, ETV6, EVX1, EWSR1, EYA2, EYA3, EYA4, EZH1, EZH2, FANK1, FBXL19, FBXO7, FCMR, FEV, FHL2, FHL5, FIGLA, FIZ1, FLI1, FMR1, FOS, FOSB, FOSL1, FOSL2, FOXA1, FOXA2, FOXA3, FOXB1, FOXC1, FOXC2, FOXD1, FOXD2, FOXD3, FOXD4, FOXE1, FOXE3, FOXF1, FOXF2, FOXG1, FOXH1, FOXI1, FOXJ1, FOXJ2, FOXJ3, FOXK2, FOXL1, FOXL2, FOXM1, FOXN1, FOXN2, FOXN3, FOXN4, FOXO1, FOXO3, FOXO4, FOXP1, FOXP2, FOXP3, FOXP4, FOXQ1, FOXS1, FUBP1, FUBP3, FUS, FXR1, FXR2, GABPA, GABPB1, GATA1, GATA2, GATA3, GATA4, GATA5, GATA6, GATAD1, GATAD2A, GATAD2B, GBX2, GCFC2, GCM1, GCM2, GFI1, GFI1B, GLI1, GLI2, GLI3, GLIS1, GLIS2, GLIS3, GMEB1, GMEB2, GON4L, GRHL1, GSC, GSC2, GSX1, GSX2, GTF2A1, GTF2A1L, GTF2A2, GTF2B, GTF2E1, GTF2E2, GTF2F1, GTF2F2, GTF2H1, GTF2H2, GTF2H3, GTF2H4, GTF2I, GTF2IRD1, GTF3A, GTF3C1, GTF3C2, GTF3C3, GTF3C4, GTF3C5, GZF1, H1-0, H1-10, H1-2, H1-3, H1-4, H1-5, H1-6, H2BC3, H2BC9, HABP4, HAND1, HAND2, HAVCR2, HAX1, HBP1, HCFC1, HCLS1, HDAC1, HDAC10, HDAC11, HDAC2, HDAC3, HDAC4, HDAC5, HDAC7, HDAC8, HDAC9, HDGF, HDGFL2, HDX, HELZ, HELZ2, HES1, HES2, HES6, HES7, HESX1, HEXIM1, HEY1, HEY2, HEYL, HHEX, HIC1, HIC2, HIF1A, HIF1AN, HIF3A, HINFP, HIRA, HIVEP1, HIVEP2, HIVEP3, HLF, HLTF, HLX, HMBOX1, HMG20A, HMG20B, HMGA1, HMGA2, HMGB2, HMGB3, HMGB4, HMGN3, HMGN5, HMGXB3, HMGXB4, HMX1, HNF1A, HNF1B, HNF4A, HNF4G, HNRNPAB, HNRNPD, HNRNPK, HNRNPR, HNRNPUL1, HOMEZ, HOPX, HOXA1, HOXA10, HOXA11, HOXA2, HOXA3, HOXA4, HOXA5, HOXA6, HOXA7, HOXA9, HOXB1, HOXB13, HOXB2, HOXB3, HOXB4, HOXB5, HOXB6, HOXB7, HOXB8, HOXB9, HOXC10, HOXC11, HOXC12, HOXC13, HOXC4, HOXC5, HOXC6, HOXC8, HOXD1, HOXD10, HOXD11, HOXD12, HOXD13, HOXD3, HOXD4, HOXD8, HOXD9, HR, HSBP1, HSF2, HSF2BP, HSF4, HSFY2, HTATIP2, HTATSF1, HTT, ID1, ID2, ID3, ID4, IGHMBP2, IKBKB, IKBKG, IKZF1, IKZF2, IKZF3, ILF2, ILF3, ING1, ING2, ING3, ING4, INSM1, INSM2, INTS12, IRF1, IRF2, IRF2BP1, IRF3, IRF4, IRF5, IRF6, IRF7, IRF8, IRF9, IRX1, IRX2, IRX3, IRX4, IRX5, IRX6, ISL1, ISL2, IVNS1ABP, JADE1, JADE2, JADE3, JARID2, JAZF1, JDP2, JMJD1C, JMY, JRK, JUN, JUNB, JUND, KANK2, KAT2B, KAT5, KAT6A, KAT7, KCNIP3, KDM2A, KDM2B, KDM4A, KDM4B, KDM4C, KDM5A, KDM5B, KDM5C, KDM5D, KHDRBS1, KHDRBS2, KLF1, KLF10, KLF11, KLF12, KLF13, KLF14, KLF15, KLF16, KLF2, KLF3, KLF4, KLF5, KLF6, KLF7, KLF8, KLF9, KMT2A, KMT2B, KMT2C, KMT2D, KNTC1, KRABD3, L3MBTL1, L3MBTL2, L3MBTL3, LBX1, LCOR, LDB1, LDB2, LEF1, LHX1, LHX2, LHX3, LHX4, LHX5, LHX6, LHX9, LIMD1, LIN28A, LMO1, LMO2, LMO3, LMO4, LMX1A, LMX1B, LYL1, LZTR1, LZTS1, MAF, MAF1, MAFA, MAFB, MAFF, MAFG, MAFK, MAML1, MAML3, MATR3, MAX, MAZ, MBD1, MBD2, MBD3, MBD3L1, MCM2, MCM3, MCM4, MCM5, MCM6, MCM7, MCM8, MCM9, MDM4, MECOM, MECP2, MED1, MED12, MED13, MED14, MED15, MED16, MED17, MED20, MED21, MED23, MED26, MED27, MED30, MED31, MED4, MED6, MED8, MEF2A, MEF2B, MEF2C, MEF2D, MEIS1, MEIS2, MEIS3, MEN1, MEOX1, MEOX2, MIS18BP1, MITF, MIXL1, MKX, MLLT1, MLLT10, MLLT3, MLLT6, MLX, MLXIP, MLXIPL, MMS19, MNT, MNX1, MPHOSPH8, MPLKIP, MRTFA, MRTFB, MSC, MSL3, MSX1, MSX2, MTA1, MTA2, MTA3, MTF1, MTF2, MXD1, MXD3, MXD4, MXI1, MYB, MYBBP1A, MYBL1, MYBL2, MYC, MYCBP, MYCL, MYCN, MYEF2, MYF5, MYF6, MYNN, MYOCD, MYOD1, MYOG, MYT1, MYT1L, MZF1, NAA15, NAB1, NAB2, NANOG, NAP1L2, NAP1L3, NAP1L4, NCOA1, NCOA2, NCOA3, NCOA4, NCOA5, NCOA6, NCOR1, NCOR2, NDN, NEIL2, NELFA, NELFB, NELFCD, NELFE, NEUROD1, NEUROD2, NEUROD4, NEUROD6, NEUROG1, NEUROG2, NEUROG3, NFAT5, NFATC1, NFATC2, NFATC3, NFATC4, NFE2, NFE2L1, NFE2L2, NFE2L3, NFIA, NFIB, NFIC, NFIL3, NFIX, NFKB1, NFKB2, NFKBIA, NFKBIB, NFKBIL1, NFKBIZ, NFRKB, NFX1, NFXL1, NFYA, NFYB, NFYC, NHLH1, NHLH2, NIFK, NKD2, NKRF, NKX2-1, NKX2-2, NKX2-3, NKX2-5, NKX3-1, NKX3-2, NKX6-1, NKX6-2, NME2, NMI, NOCT, NONO, NOTCH2, NOTCH3, NOTCH4, NPAS1, NPAS2, NPAS3, NPM2, NR0B1, NR0B2, NR1D1, NR1D2, NR1H2, NR1H3, NR1H4, NR1I2, NR1I3, NR2C1, NR2C2, NR2E1, NR2E3, NR2F1, NR2F2, NR2F6, NR3C1, NR3C2, NR4A1, NR4A2, NR4A3, NR5A1, NR5A2, NRBF2, NRF1, NRIP1, NRL, NSD1, NSD2, NSD3, NSMCE3, NUPR1, OLIG1, OLIG2, OLIG3, ONECUT1, ONECUT2, ORC2, OTX1, OTX2, OVOL1, OVOL2, PA2G4, PAPOLA, PAPOLB, PAPOLG, PARN, PARP1, PATZ1, PAWR, PAX1, PAX2, PAX3, PAX4, PAX5, PAX6, PAX7, PAX8, PAX9, PAXBP1, PBRM1, PBX1, PBX2, PBX3, PBX4, PBXIP1, PCBD1, PCBD2, PCGF2, PCGF6, PDCD11, PDLIM1, PDLIM4, PDX1, PEG3, PER1, PER2, PER3, PGR, PHB2, PHF1, PHF10, PHF12, PHF13, PHF14, PHF19, PHF2, PHF20, PHF21B, PHF23, PHF3, PHF5A, PHF6, PHF7, PHF8, PHOX2A, PHOX2B, PHTF1, PIAS1, PIAS2, PIAS3, PIAS4, PIR, PITX1, PITX2, PITX3, PKNOX1, PKNOX2, PLAG1, PLAGL2, PLRG1, PML, PMS1, PNN, POGK, POLR1A, POLR1B, POLR1C, POLR1D, POLR1E, POLR1H, POLR2A, POLR2B, POLR2C, POLR2D, POLR2E, POLR2F, POLR2G, POLR2H, POLR2I, POLR2J, POLR2K, POLR3A, POLR3B, POLR3C, POLR3D, POLR3E, POLR3F, POLR3H, POLR3K, POU1F1, POU2AF1, POU2F1, POU2F2, POU2F3, POU3F1, POU3F2, POU3F3, POU3F4, POU4F1, POU4F2, POU4F3, POU5F1, POU5F2, POU6F1, PPARA, PPARD, PPARG, PPARGC1A, PPARGC1B, PQBP1, PRDM1, PRDM10, PRDM12, PRDM13, PRDM14, PRDM16, PRDM2, PRDM4, PRDM5, PRDM6, PRDM8, PRDM9, PREB, PRICKLE3, PROP1, PROX1, PRP4K, PRRX1, PRRX2, PSIP1, PTF1A, PTTG1, PURA, PWP1, PYGO1, PYGO2, RAD51, RAD51B, RAD54B, RAI1, RAI14, RARA, RARB, RARG, RAX, RB1, RBAK, RBBP4, RBBP7, RBBP8NL, RBCK1, RBFOX2, RBL1, RBL2, RBM14, RBM15, RBM39, RBM7, RBMX, RBMXL2, RBPJ, RBPJL, RCOR2, REL, RELA, RELB, RERE, REST, REXO4, RFC1, RFX1, RFX2, RFX3, RFX4, RFX5, RFX6, RFX7, RFXANK, RFXAP, RGS14, RING1, RLF, RLIM, RNF14, RNF141, RNF19A, RNF2, RNF4, RNF6, RNPS1, RORA, RORB, RORC, RREB1, RSF1, RUNX1T1, RUNX2, RUNX3, RUVBL1, RUVBL2, RXRA, RXRB, RXRG, RYBP, SAFB, SAFB2, SALL1, SALL2, SALL3, SALL4, SAP18, SAP30, SAP30BP, SATB1, SATB2, SCAF1, SCAND1, SCMH1, SCML2, SCRT2, SEC14L2, SERTAD1, SERTAD2, SERTAD3, SETBP1, SF1, SFMBT1, SFPQ, SFSWAP, SHOX2, SHPRH, SIM1, SIM2, SIN3A, SIN3B, SIRT1, SIRT2, SIRT3, SIRT4, SIRT5, SIRT7, SIX1, SIX2, SIX3, SIX4, SIX5, SIX6, SKI, SKIL, SLA2, SLF1, SMAD1, SMAD2, SMAD3, SMAD4, SMAD5, SMAD6, SMAD7, SMAD9, SMARCA1, SMARCA2, SMARCA4, SMARCA5, SMARCAD1, SMARCB1, SMARCC1, SMARCC2, SMARCD1, SMARCD2, SMARCD3, SMARCE1, SMURF2, SMYD1, SNAI1, SNAI2, SNAI3, SNAPC1, SNAPC2, SNAPC3, SNAPC4, SNAPC5, SND1, SNIP1, SNRNP27, SNRPB, SNRPD1, SOWAHC, SOX1, SOX10, SOX11, SOX12, SOX13, SOX14, SOX15, SOX17, SOX2, SOX21, SOX3, SOX30, SOX4, SOX5, SOX6, SOX7, SOX8, SOX9, SP1, SP140, SP2, SP3, SP4, SP7, SP8, SPDEF, SPEN, SPI1, SPIB, SPIC, SPO11, SPZ1, SREBF1, SREBF2, SRF, SRRM1, SRSF1, SRSF2, SRSF3, SRSF5, SRSF6, SRSF9, SRY, SS18L1, SSB, SSBP2, SSBP3, SSBP4, SSRP1, ST18, STAT1, STAT2, STAT3, STAT4, STAT5A, STAT5B, STAT6, SUB1, SUFU, SUGP1, SUGP2, SUPT7L, SUV39H2, SUZ12, TADA2A, TADA3, TAF10, TAF11, TAF12, TAF13, TAF15, TAF1B, TAF1C, TAF4, TAF4B, TAF5, TAF5L, TAF6, TAF7, TAL1, TAL2, TARBP2, TARDBP, TAX1BP3, TBC1D22A, TBC1D2B, TBL1X, TBP, TBPL1, TBR1, TBX1, TBX10, TBX15, TBX18, TBX19, TBX2, TBX20, TBX21, TBX22, TBX3, TBX4, TBX5, TBX6, TBXT, TCEA1, TCEA2, TCEA3, TCEAL1, TCEANC, TCEANC2, TCERG1, TCF12, TCF15, TCF19, TCF20, TCF21, TCF3, TCF4, TCF7, TCF7L1, TCF7L2, TCFL5, TCOF1, TEAD1, TEAD2, TEAD3, TEAD4, TEF, TFAP2A, TFAP2B, TFAP2C, TFAP2D, TFAP2E, TFAP4, TFCP2, TFCP2L1, TFDP1, TFDP2, TFE3, TFEB, TFEC, TFPT, TGFB1I1, TGIF1, TGIF2, THAP7, THRA, THRAP3, THRB, TIAL1, TIGD4, TIMELESS, TLE1, TLE2, TLE3, TLE5, TLE6, TLX1, TLX2, TLX3, TMF1, TNFAIP3, TOB1, TOE1, TOP2B, TOPORS, TOX, TOX2, TOX3, TOX4, TP53, TRIB3, TRIM15, TRIM16, TRIM21, TRIM24, TRIM25, TRIM27, TRIM28, TRIM31, TRIM32, TRIM33, TRIP11, TRIP13, TRIP4, TRIP6, TRPS1, TRRAP, TSC22D1, TSC22D2, TSC22D3, TSC22D4, TSG101, TSHZ1, TSHZ2, TSHZ3, TTF2, TULP3, TULP4, TWIST1, UBE2K, UBN1, UBP1, UBTF, UIMC1, UPF1, URI1, USF1, USF2, UTF1, VAX1, VAX2, VDR, VEZF1, VGLL1, VGLL2, VHL, VSX1, VSX2, WBP11, WT1, WWP1, WWTR1, XAB2, XBP1, XPC, XRCC3, XRCC5, XRCC6, YAF2, YBX1, YBX2, YBX3, YEATS2, YEATS4, YTHDC1, YY1, ZBTB1, ZBTB10, ZBTB11, ZBTB12, ZBTB14, ZBTB16, ZBTB17, ZBTB18, ZBTB2, ZBTB20, ZBTB21, ZBTB22, ZBTB24, ZBTB25, ZBTB26, ZBTB3, ZBTB32, ZBTB33, ZBTB34, ZBTB38, ZBTB39, ZBTB40, ZBTB43, ZBTB45, ZBTB48, ZBTB5, ZBTB6, ZBTB7A, ZBTB7B, ZBTB9, ZDHHC13, ZDHHC15, ZDHHC16, ZDHHC2, ZDHHC21, ZDHHC6, ZDHHC7, ZDHHC9, ZEB1, ZEB2, ZFHX2, ZFHX3, ZFP1, ZFP14, ZFP2, ZFP28, ZFP30, ZFP36, ZFP36L1, ZFP36L2, ZFP37, ZFP41, ZFP42, ZFP57, ZFP62, ZFP64, ZFP82, ZFP90, ZFP91, ZFPL1, ZFPM1, ZFPM2, ZFX, ZHX1, ZHX2, ZHX3, ZIC1, ZIC2, ZIC3, ZKSCAN1, ZKSCAN3, ZKSCAN4, ZKSCAN5, ZKSCAN8, ZMYM2, ZMYND11, ZNF112, ZNF148, ZNF18, ZNF219, ZNF250, ZNF276, ZNF292, ZNF296, ZNF319, ZNF394, ZNF418, ZNF423, ZNF445, ZNF483, ZNF496, ZNFX1, ZNHIT3, ZSCAN10, ZSCAN18, ZSCAN2, ZSCAN21, ZSCAN22, ZSCAN26, ZSWIM4, ZZZ3

Column: NIHMS1789673-supplement-4.xlsx-sgRNAs_used_for_Fig1G-Target
Caption: each gene was not found in our original set of 10 sgRNAs per TF (**Table S3**)
Genes (8): ANKRD49, KLF5, NANOG, POU5F1, ZBTB10, ZBTB11, ZEB1, ZNHIT3
